Source: Rummagene, which extracts columns of genes from supplementary tables. Genes are given as human symbols even where the study used another organism, and not in the table's order.

Genes (15): ACTA2, ANKH, B3GAT1, CCND1, CDKN1A, CDKN2A, CNN1, GAPDH, HMBS, NANOG, RUNX2, SOX2, TAGLN, TP53, TWIST1
Column: Data_Sheet_1.docx-2-Name
Caption: (WT) hiPSC lines from healthy individuals, which were used as controls (Figure 1A and **Supplementary Table 1**)  Click here for additional data file

Paper: PMC9005977
